Gene lists read by software from the paper's tables and supplementary files (Rummagene). Names were converted to human gene symbols, whatever the organism studied; row order is not kept.

Genes (15): CDC25B CAV1 ZFP36 CDK7 CDK12 PRKACB GAPDH CCDC137 EP300 CDK13 BCL2L1 DCBLD2 MED1 BRD4 NTSR1
Column: CTM2-12-e1087-s001.docx-0-Gene
Caption: Target gene – C T, GAPDHcontrol cells. The qRT‐PCR primers are presented in Table **S1**  Supporting Information  Click here for additional data file

Paper: PMC9577262
